Paper: PMC11984401
Gene lists read by software from the paper's tables and supplementary files (Rummagene). Names were converted to human gene symbols, whatever the organism studied; row order is not kept.

Column: thnov15p4398s1.pdf-2-Gene
Genes (16): SPOCK3, BTG2, SERPINA1, ABCA8, FRRS1L, SORCS1, TLCD4, C3, CACNA1H, WIF1, STK32A, NRCAM, IGSF10, IBSP, STMN2, SFRP1

Column: thnov15p4398s1.pdf-3-PLPP3
Genes (16): PDZRN4, NANOS1, KRT18, MYO10, TMEM100, HAS2, TNFRSF19, FREM1, CPAMD8, ELOVL2, MEGF10, ASPNAT, FAM171B, ITM2A, CNTN1, PLEKHN1

Column: thnov15p4398s1.pdf-4-NDUFA4L2
Genes (5): ACADL, GNG2, GPX3, SCN7A, PRLR

Column: thnov15p4398s1.pdf-8-Degree
Genes (20): ALB, APOB, AURKA, AHSG, SERPINC1, HRAS, MMP9, CDH1, AMBP, FGG, MT-ND3, SMARCA4, APOH, MT-CO1, GNG2, MMP3, SDC1, ACAN, APOA2, APOC3

Column: thnov15p4398s1.pdf-8-DMNC
Genes (20): MT-CO1, CDC20, FGG, MT-ND2, MT-ND4, MT-CO2, ISG15, XAF1, MT-CO3, AURKA, GPIHBP1, FGA, AURKB, TYMS, MT-ND1, BUB1B, FGB, MKI67, TOP2A, MT-ND3

Column: thnov15p4398s1.pdf-8-EPC
Genes (20): KITLG, GFRA1, MMP9, SDC1, MMP1, SERPINC1, AMBP, RET, HRAS, AHSG, ALB, ACAN, APOA2, CDH1, MMP3, FGFR3, MMP7, MET, APOH, FGG

Column: thnov15p4398s1.pdf-8-MCC
Genes (20): CDC20, BUB1B, TOP2A, AURKA, MT-ND4, AURKB, AMBP, MT-ND1, MT-CO2, FGG, FGB, MT-ND3, SERPINC1, APOH, TYMS, MT-CO3, FGA, MT-CO1, MKI67, MT-ND2

Column: thnov15p4398s1.pdf-8-MNC
Genes (20): FGA, AURKA, SERPINC1, MMP1, AURKB, TOP2A, MMP9, MT-CO1, MT-CO3, MT-ND3, MT-ND1, AHSG, AMBP, FGG, MT-ND2, MT-CO2, APOA2, MT-ND4, APOC3, APOH
